Gene lists read by software from the paper's tables and supplementary files (Rummagene). Names were converted to human gene symbols, whatever the organism studied; row order is not kept.

Genes (5): AVEN PDCD10 PDCD2 PDCD4 PDCD5
Column: v1.xml-Table_2-Gene

Paper: PMC13704477
